Paper: PMC7327977
Source: Rummagene, which extracts columns of genes from supplementary tables. Genes are given as human symbols even where the study used another organism, and not in the table's order.

Column: main.nxml--Annotation
Genes (37): ANPEP, CAVIN1, COX5A, DAD1, DDOST, DDX5, EEF1G, EHD1, EIF2S1, FARSA, FN1, GLIPR2, H3-3A, HSPA6, IKBIP, KRT1, KRT10, KRT2, KRT9, LMNA, NT5E, PPIB, RPL13A, RPL18, RPL26, RPL31, RPL6, RPL7, RPL8, RPS13, RPS14, RPS20, RPS27A, RPS3A, RPS4X, RPS9, SLC25A3
